Paper: PMC9509641
Gene lists read by software from the paper's tables and supplementary files (Rummagene). Names were converted to human gene symbols, whatever the organism studied; row order is not kept.

Column: 13287_2022_3176_MOESM3_ESM.xlsx-Sheet1-Supplementary_Table_3_qPCR_primer_sequences
Caption: as previously described [6, 74]. The primer sequences used are shown in Additional file **3**  Additional file 3: qPCR primer sequences
Genes (6): BMP2 GAPDH RUNX2 TNFAIP6 SOX9 LPL
